Paper: PMC5703986
Gene lists read by software from the paper's tables and supplementary files (Rummagene). Names were converted to human gene symbols, whatever the organism studied; row order is not kept.

Column: 41598_2017_Article_16422.nxml--Gene
Caption: variants found by whole-exome sequencing. The PCR primers (sequences and conditions provided in Table **9**)  PCR primers and conditions designed for validation and gene expression of variants identified by exome sequencingANKRD35KRT83GLT8D2TEKT3CHGBGIN1GAL3ST4NOM1VWA3AC18orf56HERC6DCHS1C13orf31GAPDH
Genes (13): GAL3ST4, TEKT3, ANKRD35, LACC1, CHGB, GLT8D2, GAPDH, HERC6, KRT83, DCHS1, GIN1, NOM1, VWA3A
